Gene lists read by software from the paper's tables and supplementary files (Rummagene). Names were converted to human gene symbols, whatever the organism studied; row order is not kept.

Genes (24): A1CF, ACTC1, ADAM12, ADM2, AKR1C3, BAIAP2L2, CCL2, CXCL13, CXCL8, GARIN4, HSPB1, IL1B, IL1R2, LTB4R, NHERF4, RASL10A, SELL, SETBP1, SLC16A3, SLC30A2, TNFAIP6, UNC5D, UPP2, VMO1
Column: 12014_2022_9343_MOESM2_ESM.xlsx-Table_S3-Gene
Caption: Sixteen tissue sections from the kidney medulla and cortex (weighing approximately **2**)  Additional file 2: Table S1. Transcriptome sequence alignments. An average sequence alignment of 82% was achieved across all samples. Table S2. List of transcripts identified by transcriptomics. A total of 19,220 transcripts were successfully identified across groups. Table S3. Transcripts differentially expressed between RIC and Non-RIC groups. Table S4. qPCR validation on a panel of targets from discovery transcriptomics. IL1B, LTB4R, PDZD3, SLC16A3, and RASL10A were quantified by qPCR. We observed a slight increase in RIC induced SLC16A3 transcripts, but overall, none of the genes quantified reached statistically significance between RIC and non-RIC, with all having a p-value of > 0.2. Table S5. List of proteins identified by proteomics. A total of 7,546 proteins were successfully identified across groups. Table S6. Proteins differentially expressed between RIC and Non-RIC groups. Table S7. List of proteins and phosphosites identified by phosphoproteomics. A total of 3,524 phosphosites were successfully identified across groups

Genes (5): IL1B, LTB4R, NHERF4, RASL10A, SLC16A3
Column: 12014_2022_Article_9343.nxml--Oligo_name
Caption: q-PCR, primers for selected genes of interest were designed using Primer BLAST (see Table **1**)  List of gene names and primer sequences used to conduct qPCRPDZD3LTB4RRASL10ASLC16A3IL1BBeta actin

Paper: PMC8903695
